Paper: PMC13656466
Gene lists read by software from the paper's tables and supplementary files (Rummagene). Names were converted to human gene symbols, whatever the organism studied; row order is not kept.

Column: 12711_2026_1091_MOESM3_ESM.docx-0-Gene
Genes (5): CYP19A1 STAR TP53 FSHR GAPDH
